Paper: PMC12191881
Source: Rummagene, which extracts columns of genes from supplementary tables. Genes are given as human symbols even where the study used another organism, and not in the table's order.

Column: genes-16-00647.nxml-Table_1-Targets
Genes (19): ARL2, BAK1, BBC3, CAB39, CD34, CDKN1B, FBXW7, HIF1A, HMGB1, ITGA5, MT-CO1, PLPP3, PPARG, PPARGC1A, PPP3CA, PSEN1, SIRT3, SMAD7, SPRR1A
